Paper: PMC4429101
Gene lists read by software from the paper's tables and supplementary files (Rummagene). Names were converted to human gene symbols, whatever the organism studied; row order is not kept.

Column: pone.0126544.s004.xlsx-unknown-gene
Caption: Of the twelve genes, six genes showed significant associations to pathways (Fig 3A and **S3 Table**)  Adjusted p-values for testing for association between unknown genes and pathways by dCov and HHG.The pathways in the table were curated from KEGG. A row in the table represents an association test between a pathway and a gene. Each pathway and gene pair appears together with the dCov and HHG adjusted p-values that result from the test. Statistically significant p-values are marked in yellow for HHG and green for dCov. For each gene we tested for association between the gene and the genes in the pathway, and placed the ones yielding statistically significant result (adjusted p-value<0.05) in either HHG or dCov.(XLSX)  Click here for additional data file
Genes (12): AFF2, BCAS1, BNC1, CLCN5, HLF, LRRC32, MYCN, RAB5IF, SPI1, TCL1A, WFDC2, ZMYND8

Column: pone.0126544.s004.xlsx-unknown-matchesHhg
Genes (10): ABL1, BCL2, CCND1, CDC25B, ERBB2, MET, PAK1, TEC, TP53, ZAP70

Column: pone.0126544.s004.xlsx-unknown-matchesDcov
Genes (7): CCND1, CDKN1A, ERBB2, HRAS, PAK1, REL, ZAP70

Column: pone.0126544.s006.txt--symbol
Caption: our analysis was performed on a set of 99 CGH clones, representing 99 genes. **S5 Table**  aCGH Raw data from NCI-60 that was used in this paper.(TXT)  Click here for additional data file
Genes (257): ABCB1, ABCC1, ABL1, ABR, ACVR1, ADRA1A, ADRB1, AFF1, AFF2, AGTR1, AKT1, AKT2, ALDH2, AMY2B, ANAPC10, ANK1, APEX1, APOC4, AR, ATF4, ATM, AURKA, AVPR2, BCAS1, BCL2, BCL2L1, BCL6, BCR, BLM, BMI1, BNC1, BRCA1, BRCA2, BTK, CACNA1D, CBS, CCNA2, CCNB1, CCND1, CCND2, CCNE1, CCNF, CDC25A, CDC25B, CDC25C, CDH1, CDK14, CDK6, CDKN1A, CDKN2A, CEBPB, CEBPZ, CHRM3, CHRNA5, CLCN5, CNBP, CSF1, CSK, CTNND1, CTSB, CTSC, CTTN, CYP24A1, DBH, DDR2, DIAPH3, DIRAS3, DPF2, DRD1, DRD2, DRD3, E2F1, E2F4, EGFR, EIF2AK2, EIF2S2, ELF3, EPHA5, EPHB2, ERBB2, ERBB4, ESR1, FANCC, FCGR1A, FGF3, FGFR1, FGFR2, FGFR3, FGFR4, FGR, FHIT, FKBP1A, FOSB, FOXO1, FYN, GAB1, GADD45A, GALK2, GLI1, GNG10, GNG4, GRK4, GRM3, HAS1, HBE1, HDGF, HFE, HLF, HRAS, HSP90B1, HSPG2, HTR2A, IFNAR1, IFNAR2, IGF1, IGHMBP2, INPP5D, INSR, IRF2, ITGAX, JUN, KCNH6, KISS1, KLK10, KMT2A, LAMC2, LCK, LIG1, LPL, LRRC32, LYN, MATN1, MAX, MDM2, MECOM, MEN1, MET, MLLT3, MMP1, MOS, MRE11, MS4A2, MSH2, MX1, MX2, MYB, MYBL2, MYC, MYCN, MYOC, MYOCD, NCOA3, NCOA6, NF2, NFKB2, NRAS, NTRK1, PAK1, PCK1, PCSK7, PDGFB, PDGFRA, PIK3CA, PIK3CB, PIK3CD, PIK3R2, PIM1, PITX2, PKD2, PLEK, PLS1, PML, PPP2R1B, PRKAG1, PRKCB, PRKCH, PRKCI, PSME1, PTCH1, PTPN1, PTPN13, PTPRA, PTPRM, RAB2A, RAB31, RAB5IF, RAF1, RARA, RARB, RBM5, REL, RET, REV3L, RGS5, RHO, RHOA, RHOG, RND3, RPS6KB1, RUNX1, RUNX1T1, RYBP, S100B, SDF2, SEC23B, SEPTIN8, SLC20A2, SLC24A3, SLC2A2, SLC6A6, SMAD3, SPG7, SPI1, SPO11, SRC, SST, STK4, SUCO, SUMO3, TACR1, TAL1, TBP, TCF7, TCL1A, TDG, TDP2, TEC, TFRC, TGFA, TGFB2, TGFBR3, TH, THPO, THRA, THRB, TIAM1, TKT, TNFRSF6B, TOP1, TOP2A, TOR1A, TP53, TP53BP2, TRA, TRIM25, TSPAN31, USP6, VAV2, VHL, WFDC2, WNT1, WT1, YES1, YWHAB, ZAP70, ZMYND8, ZNF217

Column: pone.0126544.s002.xlsx-sigcompar-gene_A
Caption: and HHG detected 400 significant associations (see Fig 1, Table 1, S1 Fig, and **S1 Table**)  Adjusted p-values calculated by multiple statistical methods.All the genes in our dataset were tested against each other for association. Each pair of genes was tested with Pearson, Spearman, MIC, dCov and HHG, yielding five p-values. The statistically significant (adjusted p-value<0.05) results are marked in yellow.(XLSX)  Click here for additional data file
Genes (97): ABCC1, ABL1, ADRB1, AFF2, ATF4, AURKA, BCAS1, BCL2, BCL6, BLM, BNC1, BRCA1, BRCA2, CCND1, CCNE1, CDC25B, CDK6, CDKN1A, CHRM3, CLCN5, CSK, CTNND1, CTSB, CYP24A1, DRD1, EGFR, EPHB2, ERBB2, ESR1, FCGR1A, FGF3, FGFR2, FGFR4, FGR, FHIT, FKBP1A, FOSB, GAB1, GNG4, GRK4, HLF, HRAS, IFNAR2, INSR, IRF2, JUN, KISS1, LIG1, LRRC32, LYN, MET, MSH2, MX1, MYB, MYC, MYCN, MYOC, NCOA3, NF2, NRAS, PAK1, PIK3CA, PIK3CB, PIK3CD, PKD2, PLEK, PRKCB, PRKCH, PTCH1, PTPN1, RAB31, RAB5IF, RAF1, REL, RHOA, RND3, RPS6KB1, RUNX1, SEC23B, SLC24A3, SLC2A2, SPI1, TAL1, TBP, TCL1A, TEC, TGFA, THPO, TKT, TOP1, TP53, TSPAN31, VAV2, WFDC2, ZAP70, ZMYND8, ZNF217

Column: pone.0126544.s002.xlsx-sigcompar-gene_B
Genes (97): ABCC1, ABL1, ADRB1, AFF2, AR, ATF4, AURKA, BCAS1, BCL2, BCL6, BLM, BNC1, BRCA1, BRCA2, CCND1, CCNE1, CDC25B, CDK6, CDKN1A, CHRM3, CLCN5, CSK, CTNND1, CTSB, CYP24A1, DRD1, EGFR, EPHB2, ERBB2, ESR1, FCGR1A, FGF3, FGFR2, FGFR4, FGR, FHIT, FKBP1A, FOSB, GAB1, GNG4, GRK4, HLF, HRAS, IFNAR2, INSR, IRF2, JUN, KISS1, LIG1, LRRC32, LYN, MET, MSH2, MX1, MYB, MYC, MYCN, MYOC, NCOA3, NF2, NRAS, PAK1, PIK3CA, PIK3CB, PIK3CD, PKD2, PLEK, PRKCB, PRKCH, PTCH1, PTPN1, RAB31, RAB5IF, RAF1, REL, RHOA, RND3, RPS6KB1, RUNX1, SEC23B, SLC24A3, SLC2A2, SPI1, TBP, TCL1A, TEC, TGFA, THPO, TKT, TOP1, TP53, TSPAN31, VAV2, WFDC2, ZAP70, ZMYND8, ZNF217
